Source: Rummagene, which extracts columns of genes from supplementary tables. Genes are given as human symbols even where the study used another organism, and not in the table's order.

Genes (5): GDF15 IGFBP3 IL10 LIF MMP2
Column: Supplementaryfile1.docx-0-Name

Paper: PMC13731891
